Paper: PMC9124206 (part 4 of 4)
Gene lists read by software from the paper's tables and supplementary files (Rummagene). Names were converted to human gene symbols, whatever the organism studied; row order is not kept.

Column: 41419_2022_4940_MOESM4_ESM.xlsx-primers-Genes
Caption: Dataset 1
Genes (7): CDH1, CDH2, MMP9, PHF13, SNAI1, SNAI2, SOX9
